Paper: PMC5260976
Gene lists read by software from the paper's tables and supplementary files (Rummagene). Names were converted to human gene symbols, whatever the organism studied; row order is not kept.

Column: cddis2016427a.nxml--Gene
Caption: System (ABI, Foster City, CA, USA). The sequences of primers were as shown in **Table 2**  qRT-PCR conditions and primer sequences for analysis of gene expressionST3GAL1ST3GAL2ST3GAL3ST3GAL4ST3GAL5ST3GAL6ST6GAL1ST6GAL2ST6GALNAC1ST6GALNAC2ST6GALNAC3ST6GALNAC4ST6GALNAC5ST6GALNAC6ST8SIA1ST8SIA2ST8SIA3ST8SIA4ST8SIA5ST8SIA6GAPDH
Genes (21): ST8SIA2 ST6GAL2 ST6GALNAC1 ST6GALNAC4 ST3GAL2 ST3GAL3 ST3GAL4 ST6GALNAC2 ST6GAL1 ST8SIA4 GAPDH ST8SIA1 ST8SIA3 ST6GALNAC3 ST3GAL1 ST6GALNAC5 ST3GAL6 ST3GAL5 ST8SIA6 ST8SIA5 ST6GALNAC6
